Paper: PMC12121912
Gene lists read by software from the paper's tables and supplementary files (Rummagene). Names were converted to human gene symbols, whatever the organism studied; row order is not kept.

Column: pgen.1011465.s020.xlsx-Sheet1-Gene
Genes (5): ZAR1L, RADX, ROBO1, PHLDB2, SPECC1

Column: pgen.1011465.s022.xlsx-genes_present_on_X_and_Y_in_SDR-Gene
Genes (26): CCT6A, HMGB1, METTL27, SMG6, RPA1, ABHD11, C1QL2, UBL3, CORO6, SDF2, MRPS17, ALOX5AP, NF2, SUPT6H, FRY, SSH2, SMYD4, NSRP1, RAB34, B3GLCT, TAOK1, RTN4RL1, TPBG, ZAR1L, OVCA2, NIPSNAP2

Column: pgen.1011465.s022.xlsx-genes_present_at_around_12_Mb-Gene
Genes (5): ZSWIM7, SPECC1, NCOR1, TIMM22, ADORA2B
